Paper: PMC12743463
Source: Rummagene, which extracts columns of genes from supplementary tables. Genes are given as human symbols even where the study used another organism, and not in the table's order.

Column: dddt-19-11465.nxml-Table_1-Gene
Genes (29): PCOLCE, GOLM1, PLIN2, MIA3, GDF10, KLF10, CYP2E1, ATP6V0D2, ASAH1, DDIT3, GSDME, QRICH1, HRC, C1QTNF7, BHLHA15, MAP4K4, CAV1, HMGB1, MAP3K5, TXNDC5, PCSK9, RETREG1, GCLC, FGF21, ATF6, CCN1, RNF139, FOXA2, GDF15
